Gene lists read by software from the paper's tables and supplementary files (Rummagene). Names were converted to human gene symbols, whatever the organism studied; row order is not kept.

Genes (144): CCL19, ABR, IL12A, GAPDH, NLRP7, IFI6, CD4, IL5, IL2, NLRP1, OAS1, FASLG, TGFBR2, IFIH1, CAMTA1, TLR9, IL17A, TLR5, RAB13, TNFRSF1A, TLR7, STAT2, NLRP11, IFIT3, NOD1, DSE, TLR3, TLR2, NOD2, NCAM1, IL12B, IDO1, TNFRSF18, SLAMF7, CCL13, NLRP13, NLRP3, CD19, MRC2, CCL4, LYN, NLRP6, IFI35, TIMP2, IRF7, KIF1B, TBX21, GZMA, IL10, TNFRSF1B, AREG, TLR4, TLR8, PRF1, GBP2, BCL2, FPR1, TAP1, TLR10, CCL22, NLRP10, CCL5, GUSB, TAP2, IFIT2, IFIT5, CX3CL1, IL6, TGFB1, CXCL13, OAS3, FLCN, IL23A, ZNF331, IL15, CD14, IL2RA, CXCL10, CD3E, IL13, FCGR1A, MMP9, CCL3, ASAP1, SPP1, IFI44, MRC1, TLR1, GNLY, CD163, VEGFA, HPRT1, TWIST1, RAB33A, GBP1, IL4, TBC1D7, CCR7, TNIP1, CXCL9, FOXP3, NEDD4L, MARCO, STAT1, IFI44L, IL7R, GBP5, NLRP4, RORC, CLEC7A, CD274, CASP8, TLR6, CTLA4, CD8A, NLRC4, BMP6, LTF, CCL2, OAS2, ZNF532, GZMB, AIRE, IL1B, BPI, TNF, EGF, SOCS1, CD209, LAG3, HCK, RAB24, SEC14L1, CXCR5, IFI16, TAGAP, NLRP12, GATA3, CCL11, B2M, IFNG, IL9, IL22RA1, NLRP2
Column: 41541_2026_1539_MOESM2_ESM.xlsx-SupplTableT2_TargetGenes-Unnamed_2

Genes (55): FPR1, IL7R, GZMA, FCGR1A, CD274, IFI44L, IL1B, TAP1, CCR7, IFI44, GBP5, IFIT2, TGFB1, LAG3, AIRE, TNFRSF1A, NLRC4, IFI16, IRF7, IFITM3, LTF, IFIT5, CD8A, CD3E, BCL2, OAS2, IFIT3, STAT1, RAB24, CLEC7A, CD14, TLR7, IFNG, GBP2, CD4, NOD1, IFI6, CXCR5, IL9, TLR1, TAP2, GBP1, TLR4, OAS3, GNLY, CXCL10, IDO1, NLRP13, HCK, STAT2, OAS1, LYN, TNFRSF1B, CCL2, IL15
Column: 41541_2026_1539_MOESM2_ESM.xlsx-SupplTableT4_DEAVenn-Supplementary_Table_T4_Differentially_Expressed_Genes_p_adj_0_05_log2FC_-0_6_or_0_6; 41541_2026_1539_MOESM2_ESM.xlsx-SupplTableT4_DEAVenn-Unnamed_6

Genes (140): IFIH1, IFIT5, GBP1, NLRP3, GBP2, TIMP2, STAT1, NLRP13, CCL13, AIRE, TNIP1, IL2, TLR9, IL10, CXCR5, RAB13, TLR10, CCL5, NOD1, GZMA, NEDD4L, TLR8, CCR7, NLRP11, TLR6, TWIST1, IFI44, OAS2, FASLG, IFITM3, EGF, CAMTA1, BPI, CASP8, CD209, OAS3, IL6, CD4, CCL2, FCGR1A, CXCL13, SOCS1, MRC2, HCK, CD274, TNFRSF1A, ZNF532, SEC14L1, IFI35, RAB24, LAG3, GZMB, IL23A, NLRP10, IFI6, TAP2, IL1B, TNFRSF1B, LYN, TGFBR2, VEGFA, BCL2, GATA3, IFIT3, ASAP1, TLR7, IL12B, CD163, CD3E, IRF7, CX3CL1, RORC, IL22RA1, IFIT2, CD14, GNLY, NOD2, IL7R, HPRT1, IL15, FPR1, RAB33A, TAGAP, FOXP3, IDO1, IL9, CD8A, MRC1, GBP5, TLR1, CCL22, IFI44L, BMP6, IL17A, CCL11, IL2RA, ZNF331, AREG, CCL4, IL5, TGFB1, TLR2, IL12A, NCAM1, TLR5, CCL3, PRF1, CTLA4, OAS1, NLRC4, NLRP6, NLRP1, CD19, CXCL10, SPP1, IFI16, SLAMF7, IL4, IFNG, KIF1B, MMP9, CCL19, CLEC7A, NLRP2, NLRP7, TLR4, TBX21, MARCO, NLRP4, TLR3, STAT2, TNF, CXCL9, TAP1, TBC1D7, LTF, DSE, NLRP12, TNFRSF18, IL13
Column: 41541_2026_1539_MOESM2_ESM.xlsx-SupplTableT5_DEAvsPreVacc-Unnamed_1; 41541_2026_1539_MOESM2_ESM.xlsx-SupplTableT6_DEAvsVar-Unnamed_1; 41541_2026_1539_MOESM2_ESM.xlsx-SupplTableT7_DEAvsPreVacc_Var-Unnamed_1

Genes (49): IFNG, BCL2, CCR7, IL7R, CD14, IFI6, OAS2, FPR1, TLR4, GBP5, TLR7, TAP1, FCGR1A, GZMA, IFIT3, TNFRSF1A, IFIT2, CXCR5, IFI44L, NLRP13, NOD1, IRF7, CD3E, STAT2, HCK, LYN, RAB24, IFI44, LTF, IFITM3, OAS3, CLEC7A, STAT1, IFI16, TNFRSF1B, IL1B, GBP1, CD274, CD8A, CCL2, TLR1, IFIT5, TGFB1, OAS1, CXCL10, TAP2, GNLY, GBP2, IDO1
Column: 41541_2026_1539_MOESM2_ESM.xlsx-SupplTableT8_CorrAge-Supplementary_Table_T8_Correlation_between_age_and_gene_expression

Genes (11): TGFB1, IL7R, LTF, IFI6, CCL2, IFITM3, IFI44L, NLRP1, NCAM1, TNFRSF1B, CD3E
Column: 41541_2026_1539_MOESM2_ESM.xlsx-SupplTableT10_PedSignD1-Unnamed_1

Genes (20): IDO1, TAP1, IL7R, IL12A, CD3E, HPRT1, TNFRSF1B, CCR7, OAS2, HCK, IFI6, LTF, CCL2, IFI44, TBX21, CD8A, STAT2, FCGR1A, IFITM3, OAS3
Column: 41541_2026_1539_MOESM2_ESM.xlsx-SupplTableT12_AgeGroupSign-Unnamed_1

Paper: PMC13796834
